Gene lists read by software from the paper's tables and supplementary files (Rummagene). Names were converted to human gene symbols, whatever the organism studied; row order is not kept.

Genes (5): TOLLIP, TAX1BP1, OPTN, NBR1, CALCOCO2
Column: cells-09-02349.nxml--Autophagy_Receptor
Caption: receptors. The cargo selection step of this process is highly dependent on these receptors (**Table 1**)  Ubiquitin dependent autophagy receptors and their functionSQSTM1/p62NBR1OPTNNDP52TAX1BP1TOLLIP

Paper: PMC7693032
